Paper: PMC10014055
Source: Rummagene, which extracts columns of genes from supplementary tables. Genes are given as human symbols even where the study used another organism, and not in the table's order.

Column: ACEL-22-e13744-s001.docx-0-Gene
Caption: tetracycline‐inducible expression of p16 or p21 mediated by the tet‐transactivator, rtTA (Figure 1a, Figure **S1a**)  Supinfo  Click here for additional data file
Genes (33): ACTA2, CDKN1A, CDKN2A, COL1A2, COL3A1, COL4A1, COL5A1, COL6A1, COL8A1, DCN, FGF2, FMOD, FN1, IL6, ITGA1, ITGA5, ITGAV, ITGB1, ITGB3, ITGB5, LOXL1, LOXL2, MMP1, MMP13, MMP2, MMP8, PDGFA, TGFB1, TIMP1, TIMP2, TNC, VEGFA, VTN
